Paper: PMC13752259 (part 1 of 8)
Gene lists read by software from the paper's tables and supplementary files (Rummagene). Names were converted to human gene symbols, whatever the organism studied; row order is not kept.

Column: 41467_2026_75751_MOESM3_ESM.xlsx-ExM-D-Gene
Genes (1278): AADAT, AASS, ABCA2, ABCB6, ABCC5, ABCC8, ABI3BP, ABLIM1, ACADVL, ACKR3, ACSL3, ACSL6, ACTL6B, ACTN1, ACTN2, ACTN4, ACVR2A, ACVR2B, ADAM15, ADAM22, ADAMTS10, ADAMTS13, ADAMTS7, ADCY1, ADCY2, ADCY6, ADCY8, ADCYAP1, ADGRB1, ADGRL2, ADGRL3, ADGRV1, ADRA2A, AEBP1, AFDN, AFF2, AGAP2, AGL, AGPAT4, AGRN, AHI1, AJAP1, AK4, AK5, AKAP13, AKAP9, AKT2, ALCAM, ALDOC, ALG13, ALKAL2, AMOTL2, AMT, ANK1, ANK2, ANKDD1A, ANKRD10, ANKRD33B, ANKRD37, ANKRD45, ANKS1B, ANO10, ANO5, ANOS1, ANTKMT, AP1S2, AP1S3, AP2A2, AP3B2, APAF1, APLP1, APLP2, ARAP3, ARB2A, ARGLU1, ARHGAP8, ARHGDIG, ARHGEF1, ARHGEF10, ARHGEF25, ARID3B, ARID5B, ARK2C, ARL4C, ARLN, ARMCX3, ARNT2, ARRB1, ARRDC1, ARRDC4, ASCL1, ASIC2, ASTN1, ATF3, ATF6B, ATG7, ATM, ATP2B4, ATP2C1, ATP6V0E2, ATP6V1A, ATP9A, ATP9B, ATPSCKMT, ATRNL1, AUTS2, B3GAT3, B3GNT2, B4GALNT4, BAALC, BAHCC1, BAIAP3, BCAR1, BCAS4, BCKDHB, BCKDK, BCL11A, BCL11B, BCL2, BCL7C, BHLHE40, BICDL1, BLCAP, BOK, BRD4, BRF1, BRINP2, BRINP3, BTAF1, BTBD3, BTBD8, BTBD9, BTG1, C11orf87, C11orf96, C14orf132, C1QTNF4, C1orf21, C1orf216, C2orf72, C6orf118, CABIN1, CABP7, CACNA1B, CACNA1C, CACNA1D, CACNA1E, CACNA1I, CACNA2D1, CACNA2D3, CACNB2, CACNG2, CADM3, CADPS2, CALB2, CALN1, CALR, CALY, CAMK1, CAMK2A, CAMK2B, CAMK2D, CAMK2N2, CAMK4, CARMIL3, CARTPT, CASK, CASKIN1, CBLB, CBLN1, CBLN2, CC2D2A, CCDC136, CCDC149, CCDC169, CCDC180, CCDC183, CCDC184, CCDC50, CCDC85A, CCDC88A, CCN1, CCNI, CCNYL1, CCSER1, CD276, CD47, CD99, CDC40, CDC73, CDH10, CDH11, CDH12, CDH13, CDH18, CDH2, CDH4, CDH7, CDH8, CDH9, CDK3, CDK5RAP3, CDKL2, CDKN1A, CELF2, CELF4, CELF5, CELSR1, CEMIP2, CENPC, CENPI, CEP112, CEP164, CEP170B, CEP70, CEP83, CERCAM, CERS5, CES4A, CFAP96, CHCHD2, CHD5, CHD6, CHGB, CHPT1, CHRM1, CHRM2, CHRM3, CHST11, CHST8, CIDEA, CITED2, CLDN6, CLEC2D, CLIP1, CLIP2, CLMP, CLSTN3, CLU, CLVS2, CNGA4, CNN2, CNNM2, CNOT1, CNRIP1, CNTN4, CNTNAP1, CNTNAP4, COL12A1, COL25A1, COL5A1, COL7A1, COL9A2, COL9A3, COMMD2, COQ7, CORO1A, COX20, CPEB1, CPEB2, CPNE2, CPNE4, CPNE6, CPNE7, CRABP1, CREB3L1, CREG2, CRHR2, CRIM1, CRMP1, CROCC, CRTAP, CSAD, CSGALNACT1, CSMD1, CSMD2, CSMD3, CSPG5, CSRP1, CST3, CTIF, CTNNAL1, CTSB, CTTN, CX3CL1, CXCL12, CXCR4, CXXC4, CYBC1, CYCS, CYGB, CYP2R1, DAAM1, DAB1, DACH2, DAP, DCLK2, DCTN1, DDIT4, DDN, DDR1, DDRGK1, DEAF1, DENND2B, DENND4B, DERA, DERL1, DGKA, DGKD, DGKH, DGKI, DGKZ, DIPK2A, DLC1, DLG2, DLGAP1, DLGAP2, DLGAP3, DMPK, DMTN, DMWD, DNAAF9, DNAJA4, DNAJB2, DNAJC6, DNER, DNM1, DOC2A, DOCK3, DOCK9, DOK5, DOK6, DOP1B, DPCD, DPF3, DPP10, DPP6, DPP7, DPY19L1, DPYD, DPYSL5, DRAXIN, DRP2, DSEL, DST, DTNA, DTNB, DUSP4, DUSP5, DUSP6, DYNC1I1, DYNC2H1, DYNC2I1, DZIP1, EAF2, EBF4, ECEL1, EFNA5, EFNB2, EFNB3, EFS, EGLN3, EGR1, EGR3, ELFN1, ELMOD1, ELP1, EML1, EML5, ENC1, ENO1, ENTREP2, EPB41L1, EPB41L2, EPB41L4B, EPHA3, EPHA8, EPPK1, ERC2, ERICH3, ESYT2, ETFB, ETV5, ETV6, EXD3, EXOC6, EXT1, EXT2, EZR, FAABTP, FAAH, FABP3, FABP7, FADS3, FAIM2, FAM107A, FAM110B, FAM162A, FAM169A, FAM234B, FAM241A, FAM78B, FARP1, FASN, FAT3, FBN1, FBXL2, FBXO41, FBXO44, FBXW7, FBXW8, FER, FEZ2, FEZF2, FGD3, FGF12, FGF17, FHIP1A, FIBCD1, FKBP10, FLCN, FMN1, FMNL1, FNBP1, FNDC3B, FOSL2, FOXN3, FOXO1, FOXP1, FOXP2, FPGT, FREM1, FRMD4A, FRMPD4, FRRS1L, FRY, FSTL5, FUBP1, FUOM, FUT9, FZD7, G6PC3, GABBR1, GABBR2, GABRA1, GABRA3, GABRB1, GABRB2, GABRG1, GABRG2, GALNT17, GALT, GAREM1, GAS6, GAS7, GATD1, GBA2, GCNT2, GGT7, GIT1, GLCE, GLI4, GNAL, GNAO1, GNAZ, GNB5, GNG2, GOLGA3, GOLGA7B, GOLGB1, GPC4, GPD1L, GPD2, GPHN, GPI, GPR158, GPRASP1, GPRIN1, GPRIN3, GPSM1, GRAMD1B, GREM2, GRIA1, GRIA3, GRIA4, GRIK2, GRIN1, GRIN2A, GRIN2D, GRIP2, GRIPAP1, GRM3, GRM5, GRM7, GSG1L, GTPBP6, GVQW3, GYS1, HAGHL, HDAC7, HDAC9, HECTD2, HEMK2, HERC2, HES1, HES5, HIC2, HILPDA, HIP1R, HK1, HK2, HM13, HMGCR, HPCAL4, HRH2, HS6ST1, HS6ST3, HSF2BP, HSF4, HSP90B1, HSPA1B, HSPA5, HTR2A, HYCC1, ICA1, ICAM5, ID4, IDS, IDUA, IER2, IER5, IFI44, IFT57, IFT81, IGDCC4, IGFBP2, IGFBP3, IGFBP5, IGFBPL1, IGSF3, IL11RA, IL13RA2, IL17RD, ILDR2, INTS3, INTU, IPO5, IQSEC1, IRGQ, ISYNA1, ITGB8, ITPR1, JAG1, JAG2, JAK2, JAKMIP3, JAM2, KALRN, KANK3, KAZN, KCNA4, KCNC2, KCNC3, KCNH3, KCNH5, KCNIP1, KCNK10, KCNMA1, KCNN2, KCNN3, KCNQ2, KCNQ5, KCNV1, KCTD16, KDM3A, KDM4B, KDM4C, KEL, KHDRBS2, KIAA0930, KIAA1217, KIAA1328, KIAA1549L, KIF12, KIF1C, KIF5C, KIFC2, KIRREL3, KLF12, KLF4, KLHL1, KLHL14, KLHL2, KLHL35, KSR1, KSR2, L3MBTL1, LAMA5, LANCL2, LAS1L, LBH, LDB2, LENG8, LGI1, LGI4, LHFPL3, LHFPL6, LIG1, LIMCH1, LMO3, LMO4, LONP1, LRATD1, LRATD2, LRFN2, LRFN5, LRP1, LRP2BP, LRRC3B, LRRC4C, LRRC56, LRRN3, LRRTM2, LRRTM3, LRSAM1, LTBP3, LUC7L3, LY6H, MACF1, MACROD1, MAGEF1, MAOA, MAP3K12, MAP3K20, MAP3K4, MAP4, MAP6, MAP7, MAPK10, MAPK11, MAPK12, MAPK15, MAPK4, MAPK8IP2, MAPK8IP3, MARCHF1, MARCKS, MARK1, MAST1, MAST4, MATCAP1, MCC, MCF2L, MCF2L2, MDGA1, ME3, MED24, MEF2A, MESP1, MEST, MFAP2, MFGE8, MFSD2A, MGAT4A, MGAT4C, MGLL, MGST1, MICAL2, MICAL3, MICALL2, MICU2, MID1, MIDN, MIF, MINK1, MIPOL1, MKX, MMP16, MMP17, MN1, MNMIP1, MPHOSPH8, MPPED1, MPPED2, MPV17L, MROH1, MST1, MT-CO2, MT-CYB, MT-ND1, MT-ND2, MT-ND4, MT-ND4L, MT-ND5, MT-ND6, MT3, MTHFD2L, MTURN, MXD1, MYCN, MYL6, MYO15B, MYO16, MYO5A, MYO5B, MYO9B, MYRIP, MYT1, NACAD, NAP1L2, NAP1L3, NAPB, NBEAL2, NCAM2, NCAPH2, NCK2, NCOR2, NDP, NDRG1, NDRG4, NECAB2, NECTIN1, NEDD9, NEFL, NEGR1, NEK10, NELL1, NEO1, NETO2, NEURL1, NEUROD2, NEUROD6, NFIA, NFIB, NFIX, NGEF, NIPSNAP2, NKAIN2, NLGN4X, NMNAT3, NNAT, NOTCH1, NPAS3, NPAS4, NPDC1, NPEPL1, NPM2, NPTN, NPTX1, NPTX2, NPTXR, NPY, NPY1R, NQO2, NR2F1, NR2F2, NRBP2, NRG1, NRGN, NRIP3, NRN1, NRP2, NRXN1, NRXN2, NRXN3, NSF, NT5DC1, NTNG2, NTPCR, NTRK2, NUDT16, NUMB, NUP93, NXPH3, OBSL1, ODC1, OGT, OLFM1, OMG, OPCML, OPTN, OSBPL5, P2RX5, P4HA1, P4HA2, P4HB, PAK3, PAK5, PAK6, PALM2AKAP2, PALMD, PANK1, PARD3B, PARM1, PARVB, PBX4, PCBP4, PCDH1, PCDH10, PCDH19, PCDH7, PCDH9, PCDHA2, PCDHA3, PCDHA4, PCDHA6, PCDHGA12, PCDHGA8, PCDHGB6, PCDHGB7, PCLO, PCOLCE2, PCP4, PDE1A, PDE2A, PDE8A, PDIA2, PDK1, PDK3, PDZD4, PDZRN3, PECR, PELI2, PFKFB3, PFKFB4, PFKP, PGAP2, PGAP3, PGK1, PGP, PHACTR3, PHKB, PHKG1, PHLDA1, PHLDB1, PHPT1, PHTF1, PID1, PIEZO2, PIGQ, PIK3C2B, PIK3R1, PILRB, PIM2, PITPNM2, PITPNM3, PKD1, PKIA, PLA2G4B, PLCB1, PLCL1, PLCL2, PLEC, PLEKHA6, PLEKHG5, PLEKHH2, PLOD2, PLOD3, PLP1, PLPP3, PLPPR1, PLPPR2, PLPPR5, PLXDC2, PLXNA1, PLXNA4, PLXNB2, PLXNC1, PLXND1, PNCK, PNMA2, PNMA5, PNMA8B, PNPO, PODXL, POFUT4, POU3F2, POU3F3, POU5F2, POU6F2, PPARGC1A, PPFIA3, PPFIA4, PPFIBP1, PPM1J, PPM1K, PPP1R12C, PPP1R14C, PPP1R15B, PPP2R1B, PPP2R2B, PPP2R2C, PRDM10, PRDM8, PRELID2, PREX2, PRKCB, PRKCE, PRKG1, PROM1, PRR5, PRRT4, PRSS12, PSD, PSD3, PSEN2, PTCH1, PTGDS, PTGFRN, PTGIS, PTGS2, PTN, PTPRD, PTPRE, PTPRG, PTPRK, PTPRM, PTPRN, PTPRN2, PTPRR, PTPRT, PTPRU, PUS7L, R3HDM1, RAB11FIP4, RAB27B, RAB31, RAB3C, RABGAP1L, RAI14, RALGPS1, RAP1GAP2, RAP2B, RAPGEF6, RASA1, RASA3, RASGEF1B, RASGEF1C, RASGRF1, RASL11B, RASSF7, RCAN1, REPS2, RFLNB, RFTN1, RGMA, RGS6, RGS8, RHPN1, RIMBP2, RIMS1, RIMS3, RIMS4, RLF, RNF112, RNF150, RNF152, RNF19A, RNF215, ROBO1, RORA, RPH3A, RSPH9, RSPO3, RSRP1, RTTN, RXRA, RYR2, RYR3, S1PR3, SACS, SAMD5, SATB1, SATB2, SCD5, SCG2, SCMH1, SCN2A, SCN3A, SCN4B, SCN9A, SDC3, SDCBP, SDK1, SEC23IP, SEMA3C, SEMA4A, SEMA4B, SEMA7A, SERF2, SERINC5, SERPINI1, SEZ6L, SFI1, SFMBT2, SGSM3, SH3GL3, SH3GLB2, SH3PXD2A, SHANK1, SHANK2, SHISA2, SHISA7, SHISA9, SHISAL1, SHROOM2, SIAH3, SIRAL2, SIRPA, SLA, SLC10A7, SLC15A2, SLC17A6, SLC19A1, SLC1A5, SLC22A23, SLC25A29, SLC27A1, SLC2A1, SLC2A13, SLC2A3, SLC2A4RG, SLC35E3, SLC35F2, SLC35G2, SLC38A10, SLC39A10, SLC4A3, SLC5A3, SLC60A2, SLC6A1, SLC6A8, SLC75A1, SLC7A1, SLC7A8, SLC8A1, SLC8A3, SLF1, SLITRK1, SLITRK2, SLITRK4, SLITRK5, SNAPC4, SNCA, SNCB, SNRPE, SNX32, SNX7, SOCS6, SOHLH2, SORCS2, SORCS3, SOX2, SOX4, SOX9, SPAG9, SPARC, SPATA33, SPATA6L, SPATS2L, SPECC1, SPG11, SPHK1, SPHKAP, SPIDR, SPINT1, SPMIP5, SPOCK2, SPPL2B, SPRY2, SPTB, SRGAP3, SRI, SRP54, SRSF1, SSTR2, SSX2IP, ST18, ST3GAL6, ST6GAL2, ST6GALNAC5, ST8SIA4, STAG1, STC1, STC2, STK17A, STMN2, STOX2, STPG1, STT3B, STX16, STX1A, STX3, STXBP3, STXBP5, STXBP5L, SULF1, SULF2, SV2B, SYN1, SYN2, SYNE1, SYNE2, SYNGR3, SYNPO2, SYNPR, SYT5, SYTL2, TAFA1, TAFA2, TAPT1, TBC1D9, TBC1D9B, TBCD, TBKBP1, TCEAL5, TCF25, TCN2, TCTA, TENM3, TENM4, TFR2, TFRC, TGFBR1, THSD7A, TLE1, TLE4, TMCC3, TMEFF2, TMEM106B, TMEM130, TMEM145, TMEM151B, TMEM158, TMEM178B, TMEM179, TMEM18, TMEM184B, TMEM200C, TMEM59L, TMEM65, TMEM74B, TMEM87B, TMPRSS13, TMSB15B, TMX4, TNFRSF10D, TNFRSF21, TNFRSF25, TNKS2, TNNI3, TNNI3K, TNPO1, TNR, TNRC18, TNRC6B, TNRC6C, TNS1, TNS3, TOP1MT, TOP6BL, TOX, TOX2, TOX3, TPD52L2, TPM1, TPPP, TPST1, TRAK1, TRANK1, TRERF1, TRIB2, TRIL, TRIM46, TRIM7, TRIM71, TRIQK, TRIT1, TRMT11, TRMT9B, TRPS1, TSNARE1, TSPO, TSPOAP1, TSPYL2, TTC14, TTC39B, TTC7A, TTC8, TTLL3, TTLL7, TUBGCP6, TYK2, UBE2E2, UBE2QL1, UGGT2, ULK4, UNC13A, UNC45A, UNC5A, UNC5C, USP11, UST, UVSSA, VARS2, VAT1L, VEGFA, VEGFB, VGF, VIM, VLDLR, VPS13B, VPS41, VPS8, VPS9D1, VRK1, VSNL1, VSTM2B, VWA5A, VWA5B2, VXN, WASF1, WFDC2, WHRN, WIPF3, WNT10B, WNT7B, WSB1, WSCD1, WWC2, WWOX, WWP1, XBP1, XKR4, XKR6, XYLT1, YWHAH, ZBTB18, ZBTB8B, ZCCHC12, ZDBF2, ZDHHC2, ZDHHC21, ZDHHC22, ZDHHC8, ZEB2, ZFHX3, ZFP36L1, ZFP41, ZFPM2, ZFR2, ZHX2, ZMAT1, ZMIZ2, ZNF141, ZNF175, ZNF215, ZNF229, ZNF254, ZNF292, ZNF358, ZNF365, ZNF385B, ZNF471, ZNF483, ZNF502, ZNF514, ZNF540, ZNF544, ZNF558, ZNF585B, ZNF589, ZNF697, ZNF704, ZNF708, ZNF730, ZNF804A, ZNF883

Column: 41467_2026_75751_MOESM3_ESM.xlsx-ExM-U-1-Gene
Genes (291): ABHD6, ACTB, ACVR2A, ADAM28, ADAMTS4, ADCY1, ADGRB2, ADGRG1, ADGRL2, ADGRL3, ADGRV1, ADRA2A, AEN, ALDOC, ANK3, ANKS1B, ARNT2, ATP2B4, ATXN1, AZIN2, B3GALT1, BBC3, BCL11A, BCL11B, BHLHE22, BRINP1, C14orf132, C1orf216, C3orf70, CA12, CACHD1, CACNA1E, CACNA1G, CADM1, CADM2, CCBE1, CCKBR, CDC42EP3, CDH11, CDH4, CDK6, CDKN1A, CHCHD2, CHD5, CHN1, CLCN4, CLMP, CNKSR2, CNOT1, CNTN1, CNTNAP2, COL6A2, COL9A2, COL9A3, CRABP1, CRHR2, CSMD2, CYRIA, DAAM1, DAB1, DCLK3, DDIT4, DEPTOR, DERL1, DNAH10, DNAJA4, DNER, DOCK3, DOCK9, DOP1B, DPP6, DPY19L1, DPYD, DSCAM, DSEL, DTNA, DUSP1, DUSP4, EIF1B, ELAPOR1, ELAVL2, ELFN2, EML1, ENC1, ENOX1, EPB41L4A, EPHA3, EPHA5, EPHB6, ETFB, EXOSC10, FABP7, FAM110B, FASN, FAT3, FDFT1, FHDC1, FLRT3, FOXP1, FRMD3, FUT3, FUT8, FZD1, GABBR2, GABRB1, GABRB2, GALNT10, GAS2L3, GLRA2, GPR39, GPRC5C, GRAMD1B, GRIA3, GRIK2, GRIP2, HDAC9, HK2, HMGCS1, HOMER2, HPCA, ICA1, IDI1, IER5, IGFBP2, IGSF21, INSIG1, INSYN1, IPO5, IQSEC2, KCNH2, KCNJ3, KCNQ3, KCTD12, KCTD16, KHDRBS3, KIF13A, KIF26A, KLF12, KLHL32, KLHL35, KRR1, LAMB1, LDOC1, LHFPL6, LIMCH1, LMO2, LMO3, LPCAT4, LRGUK, LRRC7, LRRTM4, LRTM2, LTBP4, MB21D2, MDGA1, MDM4, MFAP2, MGAT4C, MICAL3, MID1, MPPED2, MSMO1, MT-ATP6, MT-CO2, MVP, MYO16, MYO5B, MYRIP, NAB1, NALF1, NBEA, NCALD, NEFL, NEFM, NETO2, NFIA, NFIX, NKAIN2, NNAT, NPR3, NPTX1, NPY, NR2F1, NR2F2, NR4A3, NRP2, NRXN1, NSG2, NSMF, NTM, OPCML, PACC1, PAM, PARD3, PAX6, PCDHA2, PCDHA3, PCDHGA8, PCDHGB6, PEG10, PENK, PGBD5, PHF20L1, PHKB, PHLDA1, PID1, PIK3R1, PLK2, PLPPR5, PLXNA2, PLXNA4, PLXND1, POU3F1, PPFIBP1, PPP1R15B, PPP2R2B, PRAG1, PRSS12, PTCHD1, PTPRO, PTPRZ1, QKI, RAB12, RASD1, RBFOX1, RFTN1, RHOB, RNF152, RNF182, RUNX1T1, SAT1, SATB2, SCD, SEMA3C, SEMA6A, SEMA7A, SERPINE2, SH3GLB1, SHISAL1, SIPA1L1, SKIC3, SLA, SLC1A3, SLC35F1, SLC44A5, SLC4A10, SLC6A15, SLIT1, SMS, SNCB, SNRPE, SORL1, SPECC1, SRM, SSBP2, ST3GAL6, STC1, SYT13, TBR1, TCEAL5, TENM4, THBS2, TMEFF2, TMEM158, TMX4, TNIK, TNPO2, TNXB, TP53INP2, TRAK1, TRIM22, TRIM9, TRIQK, TSPAN18, TTC28, TTYH2, UNC5A, UNC5D, VSTM2L, VXN, WWC1, ZBTB18, ZBTB20, ZEB2, ZHX1, ZNF175, ZNF229, ZNF558, ZNF703, ZNF804A, ZSWIM5

Column: 41467_2026_75751_MOESM3_ESM.xlsx-ExN-1-Gene
Genes (827): ABCA5, ABCD2, ABHD6, ABLIM1, ABR, ACACA, ACAP2, ACKR3, ACTN4, ACVR2A, ACVR2B, ADARB2, ADCY1, ADCYAP1R1, ADGRB2, ADGRB3, ADGRL2, ADGRL3, ADGRV1, ADK, ADM, AEN, AFAP1, AFF1, AGAP1, AGPAT4, AGTPBP1, AK5, AKAP13, AKAP6, AKR1B1, ALCAM, ALKAL2, AMT, ANK3, ANKRD12, ANKRD37, ANKS1A, ANKS1B, APBB2, APC, ARB2A, ARC, ARGLU1, ARHGAP28, ARHGEF12, ARHGEF25, ARHGEF3, ARID5B, ARMCX3, ASCC3, ASCL1, ASPH, ASXL3, ATAT1, ATF3, ATF7IP, ATP9A, ATRNL1, ATXN3, AUTS2, B3GALT1, B3GALT2, BAHCC1, BAZ2B, BBC3, BCAS4, BCAT1, BCHE, BCKDHB, BCL11A, BCL11B, BCL2, BCL6, BCOR, BEX3, BLCAP, BLVRA, BORCS5, BTAF1, BTBD8, C11orf96, C14orf132, C1QTNF6, C1orf216, C2orf72, C3orf70, CA12, CA9, CABIN1, CABP7, CACNA1C, CACNA1D, CACNA1E, CACNA2D3, CACNG2, CADM1, CADM2, CALB2, CALN1, CAMKV, CCBE1, CCDC171, CCDC184, CCDC28B, CCDC50, CCDC88A, CCDC88C, CCN1, CCND2, CCNI, CCNYL1, CCSER1, CD151, CD83, CDC73, CDH10, CDH11, CDH12, CDH8, CDK14, CDK6, CDKN1A, CELF4, CELSR1, CEP135, CFAP418, CFAP96, CHCHD2, CHD5, CHD6, CHGB, CHN1, CHRDL1, CHRNA5, CHST11, CHST8, CHSY1, CITED2, CLIP1, CLK4, CLSTN1, CLU, CNN3, CNNM2, CNOT1, CNRIP1, CNTN1, CNTNAP2, CNTRL, COL5A1, COL6A1, COL6A2, COQ7, COX20, CPEB1, CPEB2, CPLX1, CPNE7, CRABP1, CRTAP, CSAD, CSMD1, CSMD2, CSPG5, CSRNP3, CTNNA1, CTNNA2, CXCR4, CYB5D2, CYBA, CYCS, CYGB, CYP2R1, DAAM1, DACT1, DBN1, DDAH2, DDIT4, DDN, DENND11, DEPP1, DERL1, DHCR24, DHRS3, DIRAS2, DLGAP2, DMTN, DNAJB4, DNAJC6, DNER, DOCK3, DOCK9, DOK6, DONSON, DPCD, DPP6, DPP7, DPYD, DRAP1, DRP2, DSCAM, DSEL, DST, DTNA, DUSP4, DUSP6, DUSP9, DYNC2H1, DYNLL2, ECI2, EFNB2, EGLN3, EGR1, EGR2, EGR3, ELAVL2, ELAVL4, ELMOD1, ELMOD2, EML1, EMX1, ENO1, EPB41L1, EPB41L3, EPHA5, EPHB6, EPM2AIP1, EPS15, ETFB, ETV1, EZR, F11R, FABP5, FABP7, FADS2, FAM117B, FAM162A, FAM234B, FAM78B, FARP1, FASN, FAT1, FAT3, FAT4, FBXL2, FBXO41, FBXO42, FBXW7, FDFT1, FEM1C, FER, FGF11, FGF12, FGF13, FGFR2, FIBCD1, FJX1, FLRT2, FLRT3, FOS, FOSB, FOXO6, FRAT2, FRMD3, FRRS1L, FRY, FRYL, FSTL1, FUT9, FZD8, GABBR2, GABRA1, GABRA3, GABRG3, GADD45B, GALNT13, GALNT17, GCNT2, GJC1, GLI2, GLIS2, GLRA2, GLUL, GNAI2, GNAL, GNB5, GNG2, GNG3, GNG4, GOLGA7B, GPM6A, GPRC5C, GPRIN3, GPX4, GRAMD1B, GRAMD1C, GREM2, GRIA2, GRIK2, GRIK3, GRIN1, GRIN2A, GRIN2B, GRIP2, GRM3, GTPBP6, GYS1, H2BC9, H4C3, HDAC4, HEBP2, HES6, HILPDA, HIP1R, HK2, HOMER1, HPCAL4, HS3ST1, HSF2BP, HSP90B1, HSPA4L, HSPH1, HYCC1, IBA57, ID2, ID4, IER2, IER3, IFI16, IFI44, IFI6, IGFBP2, IGFBP5, IGSF21, IGSF9B, IL11RA, ILDR2, INA, ING2, INSIG2, INSM1, INSYN1, INTS15, INTU, IPO5, IQCJ, IQSEC1, IRGQ, IRS2, ISLR2, JAG1, JAK2, JAKMIP2, JAKMIP3, JARID2, JUN, JUNB, JUND, KCNA4, KCNB1, KCNG1, KCNG3, KCNH7, KCNMB4, KCTD12, KCTD3, KDM3A, KDM4B, KEL, KHDRBS2, KHDRBS3, KIAA1328, KIF13A, KIF26B, KIF5C, KIFC2, KLC2, KLF12, KLF3, KLF4, KLHL14, KLHL2, KLHL35, KMT2A, KMT2C, KRAS, KREMEN1, KSR2, L3MBTL1, LDAF1, LHFPL6, LHX2, LINGO2, LMO2, LMO3, LONP1, LPIN2, LRAT, LRFN5, LRIF1, LRRC49, LRRC7, LRRTM2, LRRTM3, MACROD1, MAGI2, MANF, MAP1A, MAP1B, MAP2, MAP3K13, MAP4, MAPK10, MAPRE2, MARCHF1, MARCHF4, MARCKS, MARCKSL1, MAST2, MAST4, MATCAP1, MBD5, MBNL2, MCF2L2, MCUR1, MDK, MED24, MEF2C, MEST, METRNL, METTL5, MFAP2, MGAT4A, MGAT5, MICAL3, MIDEAS, MIMS1, MNMIP1, MPC2, MPPED1, MPPED2, MT-ATP6, MT-CO2, MT-CO3, MT-ND4, MT-ND4L, MTA2, MTHFD1L, MTMR4, MTSS1, MTURN, MYC, MYCBP2, MYLIP, MYO5A, MYO5B, MYRIP, MZT1, NAB1, NABP1, NAP1L2, NARF, NAV2, NBEA, NBL1, NCALD, NCAM1, NDRG1, NECTIN1, NEFL, NEFM, NEGR1, NELL1, NEO1, NETO2, NEUROD1, NEUROD2, NFIA, NFIB, NFIX, NGFR, NIPAL3, NIPSNAP2, NME3, NMNAT2, NNAT, NPAS3, NPAS4, NPR3, NR2F1, NR2F2, NRBP2, NRN1, NRP1, NRP2, NRXN1, NRXN3, NSD3, NSF, NSG2, NSMF, NT5DC2, NTPCR, NTRK2, NXPH4, NYAP2, ODC1, OLFM1, OLFM3, OPCML, P4HA2, PACC1, PACS2, PAICS, PALM2AKAP2, PALMD, PAM, PARD3, PARD3B, PAX6, PBX1, PCDH10, PCDH19, PCDH7, PCDH8, PCDH9, PCDHA2, PCDHA3, PCDHGA8, PCDHGB6, PCLO, PCNX2, PCOLCE2, PCP4, PCYT1B, PDK1, PDK3, PDP1, PDS5B, PDZRN3, PEG10, PER2, PFKFB3, PFKFB4, PGK1, PGM2L1, PHF21A, PHGDH, PHKG1, PID1, PIK3R1, PIM2, PJA1, PKIA, PLEKHA6, PLOD2, PLP1, PLPPR1, PLXNC1, PNCK, PNRC1, POFUT4, POU3F1, POU3F2, PPARGC1A, PPFIA4, PPM1L, PPP1R15A, PPP1R15B, PPP1R1A, PPP2R2B, PPP2R2C, PPP2R5B, PRDM10, PRDM16, PRKCB, PRKCE, PRXL2A, PSD, PSD3, PTCH1, PTCHD4, PTGIS, PTPN5, PTPRD, PTPRF, PTPRN2, PTPRO, PTPRZ1, QKI, QSER1, RAB12, RAB33A, RAB3C, RAB3D, RABGAP1L, RAC3, RAI14, RAP1GDS1, RAPGEF4, RAPGEF5, RAPGEF6, RASAL2, RASD1, RASGRF1, RBFOX1, RBFOX3, RCAN1, REM2, REST, REV3L, RFX7, RGMA, RHOA, RIIAD1, RIMBP2, RLF, RNF150, RNF152, RNF182, RNPC3, RRAS2, RRP12, RSPH9, RUFY3, RUNDC3B, RUNX1T1, S100PBP, S1PR3, SACS, SAP30, SAT1, SATB2, SBF2, SCARB1, SCD, SCN1A, SCN2A, SCN3A, SDC3, SDCBP, SDK1, SEL1L3, SEMA4D, SEMA6A, SEMA7A, SERPINH1, SESN3, SEZ6, SFI1, SFMBT2, SFRP1, SH3GL3, SH3RF3, SHANK2, SHC3, SHISAL1, SHROOM2, SIPA1L1, SLA, SLC16A1, SLC16A7, SLC1A3, SLC22A17, SLC25A29, SLC2A13, SLC30A1, SLC35F1, SLC4A10, SLC4A4, SLC6A6, SLC6A8, SLC8A1, SLIT1, SLITRK1, SLITRK3, SLITRK4, SMAD9, SMAP2, SMARCA1, SMARCD3, SMOC1, SNAP25, SNCA, SNCB, SNRPE, SNX7, SOD2, SORCS3, SOX8, SPECC1, SPHKAP, SPIN1, SPNS2, SPOCK2, SPRED1, SPRY1, SPRY3, SREBF1, SRI, SRSF12, SSTR2, ST3GAL6, ST7, ST8SIA4, STARD13, STC1, STC2, STMN1, STOX2, STX3, STXBP2, SUMO3, SVOP, SYNE1, SYT13, SYT14, SYT4, SYT5, SYTL2, TAFA1, TAFA2, TARBP1, TBC1D31, TBC1D9B, TBL1X, TBR1, TCEAL5, TCEAL7, TCF4, TENM1, TENM3, TET1, TEX9, TFRC, TGFBR1, TIAM2, TIMP2, TLE2, TLE3, TLE4, TMEFF2, TMEM108, TMEM116, TMEM132E, TMEM178B, TMEM18, TMEM35A, TMOD1, TNFRSF10D, TNIK, TNIP1, TNRC18, TNRC6B, TNRC6C, TRERF1, TRIM22, TRIM52, TRIM7, TRIM71, TRIOBP, TRIQK, TRIT1, TRMT9B, TRO, TRPS1, TSC22D2, TSHZ3, TSPAN13, TSPAN2, TSPYL2, TTYH2, TULP4, TUNAR, UBE2E3, UBE2Q2, UBL3, USP49, VASH1, VASH2, VAT1L, VEGFA, VGF, VOPP1, VSNL1, VSTM2L, VWA5A, WASF3, WFDC2, WHRN, WNK3, WNT10B, WSB1, XKR4, YEATS2, YPEL1, ZBED8, ZBTB18, ZBTB20, ZBTB38, ZBTB8B, ZCCHC12, ZDBF2, ZEB2, ZFHX2, ZHX1, ZHX2, ZMIZ2, ZMYND8, ZNF215, ZNF229, ZNF292, ZNF345, ZNF397, ZNF423, ZNF462, ZNF483, ZNF558, ZNF589, ZNF618, ZNF670, ZNF697, ZNF703, ZNF730, ZNF841, ZNRF2

Column: 41467_2026_75751_MOESM3_ESM.xlsx-ExN-2-Gene
Genes (455): AAMP, ABHD6, ABRACL, ACACA, ACAT2, ACSL3, ADAMTS2, ADCYAP1R1, ADD2, ADGRB2, ADGRG1, ADGRL3, ADM, AFDN, AFF1, AGPAT1, AHDC1, AIP, AKT3, AMH, ANAPC11, ARB2A, ARF4, ARHGAP23, ARHGEF3, ATF5, ATF7IP, ATL1, ATP1B2, ATP5MC2, ATP6AP1, ATP9A, ATRNL1, B3GAT1, B4GALT5, BAHCC1, BAIAP2, BCAT1, BCL11A, BCL9L, BEX3, BHLHE22, BPNT2, BRI3, BSG, BTBD8, BTG1, CA12, CACNA1H, CADM3, CADM4, CALM1, CAMK2N1, CAMKV, CAMLG, CBL, CCDC28B, CCND2, CCNYL1, CCSAP, CCT6A, CD63, CDC34, CDH10, CDH8, CDIPT, CELF4, CFL1, CHCHD2, CHRDL1, CIAO2B, CITED2, CKB, CKS2, CLIP3, CMPK1, CNBP, CNOT1, CNTNAP2, COL6A1, COL6A2, COX20, COX6A1, CPE, CRABP1, CSNK2A2, CUTA, CXCR4, CYCS, CYP51A1, CYRIA, DBN1, DDAH2, DDIT4, DDX24, DEPP1, DGCR8, DHCR24, DHCR7, DHRS2, DHRS3, DLG2, DLG4, DNAJB4, DNAJB9, DOCK3, DOCK9, DPP6, DPY19L1, DPYD, DPYSL2, DPYSL3, DRAP1, DTNA, EBP, EEF1A2, EEF1G, EEF2, EFNA3, EFNB1, EGLN3, EHMT2, EIF4A1, ELAVL3, ELOVL5, ELOVL6, ENO1, EPHA10, EPHA5, EPHB2, ERG28, ETFB, ETNK2, EZR, FABP7, FADS2, FAM162A, FAM171A2, FAM20C, FASN, FAT1, FDFT1, FKBP1B, FOXG1, FOXO6, FOXP4, FRMD4A, FRRS1L, FSTL1, FTL, FXR2, FXYD6, GABARAP, GAD1, GADD45G, GALNT17, GAS7, GATAD2B, GDAP1L1, GGH, GID8, GLIS2, GLUL, GNAI2, GNG3, GNG4, GPC5, GPM6A, GPX4, GRIA1, GRIK2, GRINA, GRIP2, H2AC11, H2BC26, H2BC9, H3-3A, H3C10, HDGF, HES6, HILPDA, HK2, HMGCR, HMGCS1, HRK, HSP90B1, HSPA1A, HSPA5, HYCC1, ID4, IDH1, IDI1, IER3, IGFBP2, IGFBP5, IGSF21, IGSF8, IMPDH2, INF2, INKA2, INSIG1, IQSEC1, ISLR2, JUN, KDM3A, KIF21B, KIF3C, KLF10, KLF3, KLHL28, KRT10, L1CAM, LDAF1, LDB1, LDHB, LDLR, LHX2, LMO2, LMO3, LONP1, LRAT, LRP8, LRRC7, LSM2, LTA4H, LTBP4, LY6E, MAGED2, MAGEH1, MAPK10, MARCKSL1, MAST4, MBNL2, MDK, MED10, METTL9, MGST3, MIDN, MPC2, MPPED2, MSMO1, MT-ATP6, MT-CO2, MT-CO3, MT-ND4, MT-ND4L, MTSS2, MVD, MXRA7, MYC, MZT1, NABP2, NADK2, NAV2, NBL1, NCALD, NCAN, NEFL, NEFM, NEU1, NEUROD2, NFIA, NFIB, NFIX, NFYB, NGFR, NGRN, NHLH1, NONO, NPAS4, NR2F2, NRP1, NRP2, NSDHL, NSG1, NSMF, NTRK2, NUFIP2, NXPH4, NYAP1, ODC1, OLFM2, P4HA1, PANK3, PAX6, PCDH1, PCDH10, PCDH8, PCDH9, PCDHA2, PCDHGA8, PCDHGB6, PDE12, PDK1, PDZRN3, PEA15, PER1, PFKFB3, PFKFB4, PFN1, PHKG1, PID1, PIK3R2, PIM1, PIP4P1, PLOD2, POFUT4, POP7, POU3F2, PPFIA4, PPIB, PPM1G, PPP1R15B, PPP1R1A, PPP2R2B, PPP2R5B, PRKACA, PRKAR2B, PRR36, PRXL2A, PSMB5, PTCHD4, PTMS, PTPRD, PTPRS, QSER1, RAB11FIP2, RABGAP1L, RAC3, RACK1, RCN2, RCOR2, REM2, RHOA, RIMBP2, RIMS4, RNASEK, RNF182, RNF187, RNF41, RNF7, RPA2, RSPH9, RTF2, RTN4R, RTN4RL2, S1PR3, SC5D, SCARB1, SCD, SDCBP, SEC11C, SEC14L1, SEC24D, SEMA6B, SEMA7A, SEPTIN3, SERPINH1, SET, SEZ6, SEZ6L2, SFMBT2, SFRP1, SH3BGRL3, SLC16A1, SLC25A1, SLC2A1, SLC31A1, SLC35F1, SLC41A3, SLC4A4, SLC4A7, SLC8A1, SLIT1, SLITRK1, SMARCD3, SMNDC1, SNAP25, SNAPC2, SNRPE, SOCS2, SORCS3, SOX2, SOX8, SQLE, SREBF1, SREBF2, SRI, SSR3, SSTR2, ST3GAL6, STAC2, STAU1, STC1, STC2, STMN2, SUMO2, SUMO3, SV2A, SYNE2, SYT4, SYT7, TAF7, TCEAL5, TCF4, TFRC, TGFBR1, THRA, TIMP2, TLCD3B, TLE5, TMEFF1, TMEM108, TMEM14A, TMEM35A, TMEM59, TMEM9, TMEM97, TMSB15A, TNFRSF10D, TNIP1, TNPO2, TNRC18, TNRC6C, TRIM5, TRPM4, TSPAN9, TSPYL2, TUBA1A, TUBB2B, UBE2E3, UQCR10, VANGL2, VAT1, VAT1L, VDAC2, VGF, VTA1, WSB1, XBP1, YBX1, YKT6, YWHAE, YWHAZ, ZBTB18, ZBTB41, ZDBF2, ZMYND8, ZNF175, ZNF229, ZNF292, ZNF483, ZNF558, ZNF664, ZNF841
